Paper: PMC8861187
Gene lists read by software from the paper's tables and supplementary files (Rummagene). Names were converted to human gene symbols, whatever the organism studied; row order is not kept.

Column: mmc12.xlsx-Hub_genes-Table_S11_Hub_genes_selected_from_the_significant_correlated_modules_in_saliva_samples
Caption: Multimedia component 12
Genes (28): BCAP31, BCL2, BCL2L11, BLNK, CCL20, CD24, CD46, CD59, CD9, CD99, CDKN1A, CEACAM6, CTNNB1, IL18, IL1A, IRAK2, JAK1, LGALS3, LTBR, MIF, MUC1, POLR2A, PRDM1, RUNX1, SRC, TICAM1, TNFRSF11A, TRAF4

Column: mmc10.xlsx-Hub_genes-Table_S9_Hub_genes_selected_from_the_significant_correlated_modules_in_blood_samples
Caption: Multimedia component 10
Genes (12): ARG1, CD24, CD247, CEACAM8, CX3CR1, IL18R1, IL1R1, IL1R2, IRAK3, ITGA4, MAPK14, SIGIRR

Column: mmc11.xlsx-Hub_genes-Table_S10_Hub_genes_selected_from_the_significant_correlated_modules_in_nasal_epithelium_samples
Caption: Multimedia component 11
Genes (41): BCL6, CCL20, CCL5, CCR5, CCRL2, CD3D, CD5, CD6, CD7, CD96, CLEC4E, CTLA4, CXCL10, CXCL11, CXCL9, CXCR3, FCER1G, GFI1, GZMA, GZMB, HLA-DMB, HLA-DPA1, HLA-DPB1, HLA-DRA, IL18R1, IL1R1, IL1R2, IRAK3, IRF8, ITGA4, KLRC4, LAG3, LCK, MAP4K1, PSMB9, SERPING1, SH2D1A, STAT1, TIGIT, TLR2, TNFAIP6
